Paper: PMC11987431
Source: Rummagene, which extracts columns of genes from supplementary tables. Genes are given as human symbols even where the study used another organism, and not in the table's order.

Column: 12964_2025_2180_MOESM2_ESM.pdf-5-FPM_mean
Genes (7): IL6R, IL6ST, SRF, PTGS2, IL6, MAPK14, CREB1
